Paper: PMC7483480
Gene lists read by software from the paper's tables and supplementary files (Rummagene). Names were converted to human gene symbols, whatever the organism studied; row order is not kept.

Column: fcell-08-00792.nxml--Gene
Caption: MS partners and are listed in Table 1 (detailed overview in Supplementary Table S1). **Table 2**  Protein interaction partners previously reported for syndecan-2 or a conserved syndecan motif across species and tissueaARHGAP35CMCASKCAV2CDC42CMCDH1CTTNIL8/CXCL8CXCR2DNM2EPB41L1EPHB2EZRCMFYNGIPC1ITGA2ITGA5ITGALITGAVCMITGB1ITGB4ITPR1FBMMP2FBMMP7MMP9MMP14FBNF1NOTCH3PRKC –PRKCA –PRKCB –PRKCGPTPRJRAC1RACK1/NB2L1RASA1SARM1SDC2FBSDC4SDCBPSRCTGFBR1TGFBR3TIAM1TRAPPC4/SBDN
Genes (29): DNM2, MMP9, CXCR2, TGFBR3, SDCBP, NOTCH3, CTTN, MMP7, ITGB4, ITGA5, PTPRJ, CDH1, SDC4, ITGA2, EPB41L1, RASA1, TGFBR1, SARM1, RAC1, FYN, CAV2, ITGAL, NF1, EPHB2, CASK, GIPC1, ITGB1, SRC, TIAM1

Column: Table_2.XLSX-STRING_connections-Protein_pairs
Caption: of proteins (PPI enrichment p-value: <0.000117, a list of all connections is given in **Supplementary Table S2**)  Click here for additional data file
Genes (18): NSF, CAVIN1, CDC42BPB, ITGB1, EIF4G3, MMP9, RAC1, PLEC, EIF4E, PPP2CA, PFDN2, CTTN, EZR, TJP1, PSMC5, CDC42, SPTBN2, SDCBP

Column: Table_2.XLSX-STRING_connections-Unnamed_1
Caption: of proteins (PPI enrichment p-value: <0.000117, a list of all connections is given in **Supplementary Table S2**)  Click here for additional data file
Genes (22): PLEC, RAC1, CDC42BPB, PSMC5, MYL12A, EZR, ITGB1, EPB41L1, SNRPD2, MMP2, TJP1, PABPC4, AP2A2, PSMD11, CDC42, CAVIN2, DDX19A, EIF4G3, MMP9, NSF, PPP2CA, CTTN

Column: Table_1.XLSX-Novel_MS_partnes-Unnamed_0
Caption: referred to as MS partners and are listed in Table 1 (detailed overview in **Supplementary Table S1**)  Click here for additional data file
Genes (25): EIF4E, SPHKAP, SNRPD2, RRAD, NHLRC1, UBAP2L, DUSP3, AP2A2, PFDN2, PPP2CA, TJP1, PHACTR2, NSF, EIF4G3, TRIM21, PRPSAP2, GPHN, REEP5, MYL12A, PSMD11, PSMC5, DDX19A, PABPC4, JPH2, SPTBN2

Column: Table_1.XLSX-Litterature_partners-Unnamed_0
Caption: referred to as MS partners and are listed in Table 1 (detailed overview in **Supplementary Table S1**)  Click here for additional data file
Genes (40): TGFBR1, EPB41L1, SDC2, CDH1, TRAPPC4, ITGA5, RASA1, ITGAL, RACK1, CTTN, CASK, GIPC1, EPHB2, CXCL8, NOTCH3, MMP14, PRKCA, ITPR1, NF1, PRKCB, MMP7, ITGAV, PTPRJ, ITGA2, SRC, TIAM1, RAC1, SDC4, SDCBP, CDC42, FYN, ITGB4, CXCR2, TGFBR3, DNM2, MMP2, PRKCG, MMP9, ARHGAP35, SARM1
